Paper: PMC8394313
Gene lists read by software from the paper's tables and supplementary files (Rummagene). Names were converted to human gene symbols, whatever the organism studied; row order is not kept.

Column: biomolecules-11-01082.nxml--Category
Caption: in epigenetic regulators, histone modifications, chromatin accessibilities, and DNA methylation in PDA are highlighted (**Table 1**)  Summary of reviewed genes that are related to epigenetic alterations during PDA progression and metastasis in the categories of germline PTV mutation, somatic mutation, chromatin accessibility and nucleosome remodeling, histone modification, and DNA methylation. ↓ denotes decrease and ↑ denotes increaseGermline PTV Mutation inEpigeneticRegulatorsDNMT3aASXL1Somatic Mutation in EpigeneticRegulatorsKDM6AChromatinAccessibilityHNF1BTranscriptionFactor-MediatedHistoneModificationTP63DNA MethylationRELNMETITGA2
Genes (7): ASXL1, HNF1B, ITGA2, KDM6A, MET, RELN, TP63
